Paper: PMC12406299
Gene lists read by software from the paper's tables and supplementary files (Rummagene). Names were converted to human gene symbols, whatever the organism studied; row order is not kept.

Column: 41586_2025_9370_MOESM2_ESM.xlsx-ST1-Unnamed_2; 41586_2025_9370_MOESM2_ESM.xlsx-ST1-Unnamed_5
Genes (25): ADCY6 AGO4 BNC2 BOC COPE COX18 DPYD EDIL3 FRA10AC1 GABBR1 KAT5 KCNMB4 KCNT2 MAP2K3 PCDH9 PDZRN3 PEAR1 PLN PPP1R12B RBPMS RHPN2 SATB1 SLC25A25 SYTL4 TMEM260

Column: 41586_2025_9370_MOESM9_ESM.xlsx-GeoMx_DSP_data-ID; 41586_2025_9370_MOESM9_ESM.xlsx-GeoMx_DSP_data-SPOT_ID
Genes (40): AIF1 ARG1 CD14 CD163 CD27 CD274 CD276 CD34 CD4 CD40 CD44 CD68 CD80 CD8A CEACAM8 CTLA4 ENTPD1 FOXP3 FUS GAPDH GFAP GZMB HAVCR2 ICOS IDO1 IL7R LAG3 LRRK2 MAP2 NCAM1 PDCD1LG2 PECAM1 PINK1 PTPRC S100B SMN1 STING1 TMEM119 TNFRSF18 VSIR
